Paper: PMC9763034
Gene lists read by software from the paper's tables and supplementary files (Rummagene). Names were converted to human gene symbols, whatever the organism studied; row order is not kept.

Column: 37_21084.nxml--Sample_ID
Caption: of the nori, thallus, and protoplast samples and in the majority of conchocelis samples (**Table 3**)  Detection of Mitoviridae-related viruses and a Totiviridae-related virus in algal samples. The species identification of conchocelis samples is based on the results of Fig. 6. Note: +, positive; w, weak (i.e., PCR products obtained, but the bands were very faint); –, negativeC1C2C3C4C5C6C7C8C9C10C11C12C13C14C15C16C17
Genes (10): SUPT20H C3 C2 C7 PLAC8 C6 C4A C5 C12orf57 C9
